Gene lists read by software from the paper's tables and supplementary files (Rummagene). Names were converted to human gene symbols, whatever the organism studied; row order is not kept.

Genes (5): C6 C5 C4A C3 C2
Column: materials-14-02265.nxml--Glass_Code
Caption: ‘C6’, and ‘S1’, ‘S2’, ‘S3’, ‘S4’, ‘S5’, and ‘S6’, accordingly. For each studied sample, **Table 1**  Chemical composition (mol%) and elements (wt%) present in the selected B2O3-Bi2O3-CaO glasses, including their density [44]B2O3C1C2C3C4C5C6

Paper: PMC8124740
